Paper: PMC8946176
Gene lists read by software from the paper's tables and supplementary files (Rummagene). Names were converted to human gene symbols, whatever the organism studied; row order is not kept.

Column: biomolecules-12-00467.nxml--Gene
Caption: signalling. Six of these lysine residues (not K29) have been observed to be acetylated (**Table 1**)  Post-translational modification sites in human ubiquitination proteins #UbiquitinUBCE1 Activating EnzymeUBA1E2 Conjugating EnzymesUBE2AUBE2BUBE2CUBE2D1UBE2D2UBE2D3UBE2D4UBE2E1UBE2E2UBE2E3UBE2FUBE2G1UBE2G2UBE2HUBE2IUBE2J1UBE2J2UBE2KUBE2L3UBE2L6UBE2MUBE2NUBE2OUBE2Q1UBE2Q2UBE2R1UBE2R2UBE2SUBE2TUBE2UUBE2V1UBE2V2UBE2WUBE2Z
Genes (36): UBE2K, UBE2E3, UBE2O, UBE2D3, UBE2L3, UBE2R2, UBE2E2, UBE2V2, UBE2G2, UBE2T, UBE2D4, UBE2Q1, UBE2I, CDC34, UBE2Z, UBE2B, UBE2L6, UBE2E1, UBE2Q2, UBE2H, UBE2F, UBA1, UBE2A, UBE2D2, UBE2S, UBE2J2, UBE2U, UBE2W, UBC, UBE2C, UBE2D1, UBE2N, UBE2G1, UBE2M, UBE2J1, UBE2V1
